Paper: PMC7902612
Gene lists read by software from the paper's tables and supplementary files (Rummagene). Names were converted to human gene symbols, whatever the organism studied; row order is not kept.

Column: 41467_2021_21519_MOESM5_ESM.xlsx-sheet1-Unnamed_6
Caption: found in each family member, as well as 0.5 million INDELs, 6500 SVs, and 1**3**  Supplementary Data 3
Genes (702): AASDH, ABCA13, ABCB5, ABCC11, ACAD11, ACAN, ACP1, ACSF3, ACSM4, ACSM5, ACTN1, ADAM7, ADD1, ADGRV1, AHNAK2, AK3, AK8, AK9, ALDH1B1, ALDH3B2, ALPK2, ALPP, AMFR, AMOTL2, ANGEL1, ANKMY1, ANKRD16, ANLN, ANO4, ANP32B, ANXA11, AP1G2, AP5B1, APMAP, APOB, APOL5, AQP7, ARHGAP28, ARHGEF1, ARHGEF16, ARHGEF17, ARHGEF18, ARHGEF37, ARL5C, ARMS2, ARSH, ARVCF, ASPM, ATAD3C, ATG7, ATP10A, ATP10D, ATP7A, AXDND1, BARD1, BCAS1, BCL2A1, BCLAF1, BDNF, BICDL2, BMP4, BNC1, BNIP5, BPIFA3, BPNT1, BRAT1, BTBD7, C11orf24, C7orf57, CA6, CA9, CABP5, CACNA1B, CACNA1S, CALHM6, CAMSAP1, CAMTA2, CAPN12, CAPN8, CAPN9, CAPS2, CCDC13, CCDC169, CCDC6, CCDC66, CCDC85A, CCP110, CCT6B, CD247, CD5, CDC42BPA, CDH23, CELSR1, CENPF, CEP120, CEP41, CES5A, CFAP206, CFAP47, CFAP68, CFAP69, CFD, CGAS, CHD1L, CHIA, CHIT1, CHPT1, CHRNA10, CHST15, CHST5, CIMAP1C, CIMAP2, CLEC10A, CLSPN, CMYA5, CNN2, CNOT12, CNTNAP3, COL12A1, COL18A1, COL21A1, COL2A1, COL4A3, COL5A3, COLEC12, CPNE1, CPT1B, CPT2, CRELD1, CROCC, CRYBG2, CRYGD, CTAGE9, CUBN, CXorf65, CYP2A7, CYP2D6, CYP4A22, CYP4F2, CYP7A1, DCAF4, DCHS2, DDX53, DDX60L, DEFB116, DEFB127, DELE1, DHX33, DLAT, DMBT1, DMD, DNAAF5, DNAH10, DNAH3, DNAH7, DNAH8, DNAI7, DNAJC6, DOCK10, DPCD, DPH6, DRC2, DRC3, DRC5, DRC9, ECD, EEA1, EFCAB13, EGFL6, EHHADH, ELL2, ELMOD3, ELSPBP1, EML2, ENG, ENTREP3, EPB41L4A, EPHX1, EPHX2, EPS8L1, EPX, ERAP1, ERAP2, ERI2, EXOC3L4, EXPH5, FAAH, FAH, FAM186A, FAT4, FBF1, FBN3, FBXO32, FBXO34, FCER1A, FDXR, FGFRL1, FHAD1, FHDC1, FLCN, FLG, FLG2, FLT1, FMN1, FNIP1, FPR3, FSIP1, FTHL17, FUT3, FUT8, GAA, GALNTL5, GEMIN4, GEMIN8, GFAP, GFI1, GFM1, GFM2, GJB4, GJB7, GLI1, GML, GPR142, GPR84, GPRC6A, GRK4, GRM6, GSDMC, GSN, GUCA1C, GUF1, H1-6, HAUS6, HEATR5A, HEBP1, HELB, HELZ2, HEPHL1, HEXA, HHIPL2, HMBS, HMCN1, HPX, HSPA6, HSPD1, HTR2B, HYDIN, IDO2, IFT38, IGFBPL1, IGSF9, IL17RA, IL40, INSRR, IPO4, IQGAP3, IRAK2, IRGC, ITGAE, ITIH1, IVD, JMJD1C, KAZALD1, KCNG4, KCNH6, KCTD20, KIAA0753, KIAA1549, KIF13B, KIF24, KIF27, KIF4B, KLHDC7A, KMT2B, KMT2C, KNTC1, KRT18, KRT3, KRT32, KRT35, KRT40, KRT72, KRT74, KRT77, KRT78, KRT85, KRTAP10-1, KRTAP10-11, KRTAP11-1, KRTAP3-2, KRTAP5-8, LAMB1, LAMB3, LARP1B, LATS2, LIMCH1, LIPI, LKAAEAR1, LMTK3, LOXHD1, LOXL3, LOXL4, LRGUK, LRIT1, LRP2, LRRC17, LRRC31, LRRC34, LSM14A, LTN1, MACC1, MACF1, MAGEF1, MAK, MAP2K3, MAPK8IP1, MATN4, MC5R, MDN1, MEAK7, MFSD12, MIIP, MKI67, MMP20, MMP27, MMP8, MOV10L1, MPHOSPH10, MROH7, MS4A14, MSLN, MSR1, MTHFR, MTRR, MUC16, MUC17, MUC20, MUC5B, MUC6, MUSK, MX1, MYBPC1, MYH13, MYH4, MYL5, MYOF, MYOM2, MYOM3, MYPN, NAALADL1, NAALADL2, NACAD, NBEAL2, NBPF3, NCBP3, NDRG1, NEB, NEBL, NES, NEU2, NEURL4, NEXN, NFATC3, NFXL1, NIPSNAP3B, NLRP5, NLRP9, NME8, NMT2, NOL9, NOX5, NPBWR1, NQO2, NRAP, NUDT6, NUDT7, NUP42, NUTM2G, NWD2, NXNL1, NXPE1, OBP2A, OBSCN, OBSL1, ODR4, OR10A2, OR10A4, OR10G4, OR10G8, OR10H1, OR10H3, OR10T2, OR10Z1, OR11H6, OR13C5, OR14C36, OR1A2, OR1B1, OR1I1, OR1J2, OR1L6, OR1Q1, OR2AE1, OR2AK2, OR2C1, OR2G2, OR2G3, OR2L8, OR2M5, OR2T6, OR2W3, OR3A1, OR4B1, OR4C15, OR4C16, OR4C3, OR4K14, OR4K17, OR4X1, OR51A2, OR51B2, OR51B6, OR51G1, OR51I2, OR51Q1, OR52I2, OR52J3, OR52L1, OR52N2, OR52W1, OR56B1, OR5A1, OR5A2, OR5AN1, OR5AR1, OR5AU1, OR5D18, OR5H1, OR5H14, OR5H6, OR5K3, OR5M11, OR5M9, OR6C68, OR8D1, OR8H3, OR8J3, OR8K5, OR8S1, OR8U3, OR9G4, ORM2, OSBPL11, OTOGL, OTOR, PABPC1, PABPC3, PADI1, PADI2, PADI3, PAG1, PAPLN, PARP15, PAX7, PBXIP1, PCDH15, PCDHA4, PCDHB7, PCNT, PCSK6, PDCL2, PDE11A, PDIA5, PDS5A, PDSS1, PDZRN4, PEPD, PER3, PGAM2, PGAM5, PGPEP1L, PHF24, PIGC, PIGF, PIK3C2G, PKD1L1, PKHD1L1, PLA2G3, PLA2G4D, PLB1, PLBD1, PLEKHA4, PLEKHH1, PLXDC1, PLXNB2, PM20D1, PNLIPRP3, PNPLA1, PNPLA8, POP5, POTEC, POU5F1B, PPL, PPP1R13B, PPP1R15A, PRAM1, PRCP, PRDM7, PROB1, PRR30, PRR32, PRRT3, PRSS1, PRSS48, PSAPL1, PSPH, PTPRN2, PUS1, PXDNL, QSER1, QTGAL, R3HDM1, RAI1, RBM20, RBM46, REEP4, RFC1, RFPL1, RGPD4, RGS11, RGSL1, RIN1, RIOK2, RIPK3, RNF111, ROBO3, ROBO4, RPGRIP1, RPGRIP1L, RPL4, RRP15, RTTN, RUNX3, RYR1, S100Z, SCAMP2, SCFD2, SCML4, SDF4, SDK1, SEC31B, SELENOO, SERPINB8, SEZ6L, SHLD2, SIGLEC8, SLC15A1, SLC17A1, SLC22A1, SLC22A10, SLC22A14, SLC22A24, SLC22A25, SLC25A32, SLC25A47, SLC25A5, SLC28A1, SLC2A9, SLC35G5, SLC5A9, SLC6A12, SLC9C2, SMCO3, SMG6, SMYD4, SNAPC2, SNTG2, SNX19, SNX32, SORBS1, SPAG17, SPATA18, SPATA31F1, SPATA6, SPATS1, SPDYE4, SPEG, SPEN, SPINT4, SPTB, SPTBN5, SRBD1, SRP19, STAB2, STING1, STON2, STPG2, SULT1C3, SURF6, SVOPL, SYCP2L, SYNGR4, SYNPO2L, SYT8, SYTL1, TACC2, TACR2, TAMM41, TAS2R10, TAS2R31, TBC1D32, TBX10, TBXAS1, TEKT2, TESMIN, TEX36, TGM4, THSD7A, TIAM2, TIMELESS, TINAG, TKT, TLR3, TMC3, TMC6, TMEM175, TMPRSS2, TMPRSS4, TMTC4, TNRC6A, TNRC6B, TNS1, TOGARAM2, TPPP2, TRAPPC11, TREH, TRERF1, TRIM29, TRIM66, TRIOBP, TRPM3, TRPM8, TSPAN8, TTC16, TTC21B, TTC22, TTLL12, TTN, TUBB1, TXNRD2, UBR4, UGGT2, UGT2B11, UGT3A1, UMODL1, UNC13C, USP8, UTRN, VNN1, VPS13C, VPS53, VPS9D1, VWA5B1, VWDE, WDFY4, WDHD1, WDR72, WDR87, WDSUB1, WHRN, WNT10A, XCR1, XIRP2, XPNPEP2, YIF1A, ZC2HC1C, ZCCHC14, ZDHHC12, ZFR, ZKSCAN2, ZNF169, ZNF208, ZNF221, ZNF230, ZNF239, ZNF414, ZNF460, ZNF493, ZNF530, ZNF534, ZNF568, ZNF571, ZNF683, ZNF717, ZNF74, ZNF813, ZNF816, ZNF835, ZNF860, ZNF862, ZNF880, ZNRF4

Column: 41467_2021_21519_MOESM6_ESM.xlsx-Sheet1-Unnamed_6
Caption: were further annotated using various functional and pathogenic databases such as SIFT, PolyPhen2, and PROVEAN32–3**4**  Supplementary Data 4
Genes (115): ABCC11, ACTRT2, ALLC, ALPK2, ANKRD26, ANKRD31, ANKRD53, APOBEC3H, ART5, BAIAP2L2, C2orf81, CCDC33, CD36, CEACAM21, CEP170B, CFAP100, COBL, DEFB132, DMKN, DSPP, DUSP1, ERICH3, ERICH6B, FAM149B1, FAM90A1, FNDC1, FREM3, GP1BA, GPR50, GRIN3B, HEG1, HEMGN, HOXD9, HRCT1, IFT172, JMJD1C, KANK3, KRTAP1-1, KRTAP10-10, KRTAP10-2, KRTAP17-1, KRTAP4-9, KRTAP5-11, KRTAP5-2, KRTAP5-5, LAD1, LCE1F, LNP1, LTF, MAP2K7, MAP7D1, MUC4, MYLK, NPIPB15, NUCB2, NUTM2A, ODF1, OR14A16, OR2A14, OR2T27, OR2T4, OR4C3, OR4X1, OR52D1, OR6B1, OVGP1, PABPC3, PAPLN, PCARE, PCLO, PCMTD1, PELP1, PIK3C2G, PLCH2, PRAMEF1, PRSS3, PRUNE2, PTPN18, QRICH2, RAI1, RERE, REXO1, RFPL1, RPTN, RWDD3, SELPLG, SLC28A1, SLC38A10, SPAG8, SPATA3, SPECC1, SPRR3, SVOPL, SYT14, TAS2R46, TAS2R60, TASOR2, TDRP, TEX15, TLR1, TMCO4, TMEM247, TOR1AIP1, TPTE, TRDN, UBAC1, USP36, WDR87, ZBTB21, ZNF283, ZNF284, ZNF34, ZNF35, ZNF658, ZNF83
